Paper: PMC4773483
Source: Rummagene, which extracts columns of genes from supplementary tables. Genes are given as human symbols even where the study used another organism, and not in the table's order.

Column: main.nxml--Nearest_Gene_s
Caption: The 66 single nucleotide polymorphisms (SNPs) included in this study (**Table 2**)  SNPs previously associated with coronary artery disease (CAD), carotid intima media thickness (CIMT) and coronary artery calcium (CAC)ZHX2APOC1PINX1, SOX7SLC17A4, SCLC17A1, SLC17A3PIK3CGEDNRALDLRLIPAPCSK9WRD12PHACTR1MRPS6, SLC5A3, KCNE2MRASLPASH2B3KIAA1462SORT1, PSRC1, CELSR2CDKN2A, CDKN2BMIA3CXCL12PPAP2BANKS1ATCF21ZC3HC1ABOCNNM2, NT5C2, CYP17A1APOA5, APOA4, APOA1COL4A1, COL4A2HHIPL1ADAMTS7SMG6, SSRRASD1, SMCR5, PEMTUBE2Z, GIP, SNF8PDGFDPRKAR2B, HBP1MTHFD1LLINC00954, TTC32, WDR35C6orf10LINC00936, ATP2B1IL6RAPOBZEB2, TEX41, BC040861GGCX, RNF181, TMEM150AGUCY1A3, GUCY1B3, TDO2SLC22A4, SLC22A5, IRF1KCNK5PLGLPLFLT1FURINTRIB1, AK22787
Genes (31): APOB KCNK5 TSBP1 PCSK9 ZC3HC1 LPA PLG ZHX2 PLPP3 ABO MTHFD1L LDLR TCF21 HHIPL1 LPL APOC1 FURIN MIA3 PIK3CG MRAS PDGFD ANKS1A CXCL12 LIPA FLT1 EDNRA PHACTR1 JCAD IL6R SH2B3 ADAMTS7
